Paper: PMC12066415
Gene lists read by software from the paper's tables and supplementary files (Rummagene). Names were converted to human gene symbols, whatever the organism studied; row order is not kept.

Column: si_bbaf202.docx-16-Residue
Genes (7): ALLC, ALYREF, ENO3, PLK3, PTCHD3, TPO, TWIST1
